Source: Rummagene, which extracts columns of genes from supplementary tables. Genes are given as human symbols even where the study used another organism, and not in the table's order.

Genes (11): PIK3CA, AKT1, MTOR, JAK1, PTEN, CASP3, BCL2, MAPK1, RAF1, IL6R, BAX
Column: 41598_2025_Article_30366.nxml--Symbol

Genes (10): BCL2, JAK1, AKT1, RAF1, MTOR, IL6R, PIK3CA, MAPK1, PTEN, CASP3
Column: 41598_2025_Article_30366.nxml--Ensembl_Gene_ID

Paper: PMC12780001
